Source: Rummagene, which extracts columns of genes from supplementary tables. Genes are given as human symbols even where the study used another organism, and not in the table's order.

Genes (11): DSG3, NRIP3, SCD, TNS4, LIPG, UCP3, GAPDH, CDH9, CHD5, CLPSL2, KCNK3
Column: cells-14-00392.nxml-Table_1-Gene_Name

Genes (19): COL1A1, PLIN1, FGFR2, GNAI1, PDE3B, ADCY4, WNT11, GNB5, FN1, IRS2, PPP2R1B, LEPR, ADIPOQ, WNT10B, MAPK10, ITGB4, PCK1, FZD2, PRKCG
Column: cells-14-00392.nxml-Table_3-Groups

Genes (19): ATP5PO, SDHA, NDUFS8, UQCRC1, ATP5F1D, COX5A, CYC1, DLD, NDUFAB1, DLAT, ATP5F1B, PDHA1, ATP5PB, SDHB, ATP5F1A, NDUFA9, MDH2, NDUFS1, UQCRC2
Column: cells-14-00392.nxml-Table_3-Betweenness

Paper: PMC11941736
